Source: Rummagene, which extracts columns of genes from supplementary tables. Genes are given as human symbols even where the study used another organism, and not in the table's order.

Genes (67): ADAMTS8 ARHGAP28 ARHGAP29 B3GNT9 BDKRB2 CCDC80 CCN4 CILP CLEC2A COL14A1 COL3A1 COL6A1 COL6A2 CYP1B1 DCN DDIT3 DHRS9 ECI2 EDNRA ERBB2 ESM1 FKBP11 FNDC1 FUT8 GGCX GPX3 GRB2 GSTM2 HACD4 HSD17B14 IFI27L2 IFIT1 IFITM1 IFITM3 IGFBP5 IL11 IL13RA2 IRF6 ITGA1 ITGA4 LAMA2 LBP LGI1 LTBP2 LUM MARCO MDK MFAP4 MGP MMP12 MYC NID1 OSMR PRRX1 REG3G RELA RHOJ RPL22L1 S1PR1 SERPINB2 SFRP4 SLCO2A1 ST3GAL4 TCOF1 TNF TNFSF9 UBC
Column: mmc1.xls-Sheet0-2000-2012_Ingenuity_Systems_Inc_All_rights_reserved
Caption: MMPs (particularly MMP12), DCN (decorin), SERPINB2, LUM, lipopolysaccharide-binding protein (LBP), and several collagens (see **Supplementary File 1**)  Supplementary File 1Microarray data of genes either up- or downregulated from rat F98 glioma-bearing tumor RNA samples that were treated with OKN-007 (T) and compared to those that were untreated (U)

Paper: PMC6251232
